Paper: PMC3556311
Gene lists read by software from the paper's tables and supplementary files (Rummagene). Names were converted to human gene symbols, whatever the organism studied; row order is not kept.

Column: 1471-2105-13-250-S2.xls-hsa-adjacency-Unnamed_0; 1471-2105-13-250-S2.xls-hsa-reachability-Unnamed_0
Caption: 1. The code is written in C++. The code requires IBM ILOG CPLEX version 1**2**  Additional file 2The resulting level assignments for the transcriptional regulatory networks ofS. Cerevisiae,E. coliandH. sapiensusing adjacency and reachability penalties  Click here for file
Genes (129): ATF2, MYBL1, CREM, MYC, CEBPD, FLI1, HOXD10, ATF4, RELB, ESR1, TP53, RARA, USF1, PAX6, STAT2, E2F2, HIF1A, WT1, HOXA10, HOXB8, HOXB9, STAT5B, FOSB, BCL3, HOXC8, POU2F1, GLI1, BRCA2, HOXA1, STAT1, PAX3, ATF3, ETS1, NFIC, PAX5, TFAP2A, SP4, ERG, LEF1, ELK3, RARG, MYB, HOXC11, EGR3, FOS, EGR1, TLX1, ATF1, ESR2, CEBPE, PPARA, SP2, SP3, GLI3, E2F6, USF2, E2F1, JUN, ATF6, TFAP2C, HOXA9, PGR, NFIX, HOXD3, ELK1, SMAD7, TFAP2B, STAT4, JUNB, SMAD2, CREB1, HOXB13, JUND, SMAD4, SMAD1, MYBL2, EGR4, SP1, BRCA1, E2F3, CEBPG, SPI1, HLF, GLI2, TP73, STAT6, ARNT, STAT3, EGR2, PPARD, HOXB7, PAX2, E2F4, HOXB3, NFKB1, TAL1, PPARG, AR, STAT5A, HOXB1, SMAD3, ETS2, HOXB2, POU2F2, CEBPA, HOXD9, HOXA4, BCL6, RARB, ETV4, EPAS1, HOXB4, CEBPB, HOXA7, PAX8, POU5F1, NFKB2, TP63, POU3F2, HOXA5, REL, ATF5, POU2F3, PAX9, RELA, ELK4, POU3F1, SMAD6, PAX1
